Source: Rummagene, which extracts columns of genes from supplementary tables. Genes are given as human symbols even where the study used another organism, and not in the table's order.

Genes (27): UBA7, ACKR2, ENPP3, C5, HMX1, F3, C12orf57, CD80, MSH5, F10, C7, C6, TWF1, CENPX, NDUFA2, C6orf47, ARHGEF15, F2, BAG6, C2, SEMA4D, F7, C4A, CLIC1, F8, F9, F5
Column: mmc4.xlsx-Supplementary_Table_3-Supplementary_Table_3_Merged_paired_TCR_file_and_fcs_data_file_to_be_used_for_the_cleaning_steps
Caption: Supplementary material

Paper: PMC9939424
